Paper: PMC7477402 (part 4 of 4)
Gene lists read by software from the paper's tables and supplementary files (Rummagene). Names were converted to human gene symbols, whatever the organism studied; row order is not kept.

Column: jcav11p6122s11.xlsx-Pearson_CC-user_list5
Caption: Supplementary table 10  Click here for additional data file
Genes (600): CREB5 STING1 COL8A1 FAM89B NFKBIE PRPS2 MCM4 CFI MAP3K6 TMEM98 RAI2 CEP170B ASCC3 PPP1R1B KLHL2 BASP1 DEGS1 FAS RNF144A QSOX1 MRC2 AKIRIN2 CORO1C GSN LGALS3 RDH5 TAGLN2 PALM PPL IL23A VASP RSPO4 MEDAG SEL1L3 CMTM3 NRP2 S100A6 CDH3 CDC42EP3 PLK3 INF2 TUBA1A CCNA1 SGMS2 RND3 ANXA1 DVL1 TNFRSF12A RAB32 NBL1 CD58 THEMIS2 CCDC88C TMEM53 DHRS3 KRT80 ERI1 RAB34 RCC1 SDK1 KHDRBS3 ZNF217 LDLRAD3 SLC2A13 MYL12B ZFP69B MDFIC MEX3D ZNF581 LYNX1 RMI2 IER5L MROH6 KCNS3 KCNQ3 SLC15A4 MPZL2 CLEC16A SCNN1A LAD1 RTKN XPR1 IL17RD SNAPC2 CLDN1 KCNN4 PTPRF RAP2B ARHGAP10 MYO6 DAPK2 CLIP3 CLDN4 MET INHBB TOP6BL STAC TUBB3 HCN4 PAPLN TMEM92 DCSTAMP CTTN ELF4 FHL3 BEND6 ICAM1 MGAT4B SH2D3A SCD ABTB2 S100A5 GPRIN1 PHLDA3 C19orf33 GNAZ PGM2L1 ABR LAMB3 MYD88 NOX4 RABGGTA CAPG GIPC1 ACOT7 PDK3 CCND3 SYNGR2 FYN TGFBR1 DOCK11 SH3BGRL3 OPTN GOLT1A RBBP8 QPCT ARRDC2 GBP2 ZNF100 AHNAK2 LGALS1 PIP5KL1 GTF2IRD1 APOL1 THOC5 SLC34A2 TBC1D9 MYO1G DRAM1 FANCD2 CATSPER1 CLDN7 MAP2 DDB2 SNX8 COL8A2 NXN JAK3 SCN1B CNN3 MACC1 TMT1B UCP2 BTG3 CDC42EP5 FAM20C ST8SIA4 PELI1 ENDOD1 CCM2 GLMP SERPINB8 CDH6 RCC2 CDC42BPG HPGDS RAD18 FADS3 MBOAT2 RABGGTB ATP1B3 KIAA1217 BCL2L1 HSPH1 CYP1B1 OSGIN2 IFIT5 CTSA CHST15 PDLIM1 NPC1 MAMLD1 BAIAP2 PEA15 DONSON OSMR SOWAHB ARHGEF38 CDK7 SNX30 CD109 LASP1 HACD1 MFGE8 RRP9 GLRX3 CXCL16 PHF13 HROB JPT1 YBX3 SHF CDCA4 CAMK2N1 CNIH4 TGFA SULF2 SLC22A4 DPP4 CELF4 EPHB3 SOX4 NOD1 PARP14 MAP7D1 ERBB3 SLC6A6 LDLR PKM CYSRT1 LLGL1 PHLDB2 BHLHE40 DHDH STAM PROS1 ALOX15B MICAL2 EVA1A ETHE1 ELF3 LYST ITGB4 B3GNT3 RAB11FIP1 PERP TMEM117 MGAT3 TMEM184A PLAUR AKNA LRG1 RYR1 GFUS TMSB10 DCDC2 GRB7 BMAL1 IL4R LY6E IL13RA1 RASGRF1 RPS4X TTL CDC42EP1 PHETA2 RELB IQGAP1 RIN1 PRSS22 IGSF9 MEX3C CLDN10 PAPSS1 CCNI2 SLC27A6 BID SMIM29 GJB3 FCHO1 S100A10 STX3 DPY19L1 SINHCAF PCDHAC2 LCMT1 CDCP1 TEC P2RY6 PLEKHA6 CST6 PON2 RASA1 GABRB2 ZFYVE19 TMCC3 PDLIM4 PARP9 PMAIP1 LEPROTL1 WNT10A GBP3 REXO2 VASN TGM1 SEC23A TLCD1 MDK PLEKHN1 ANG CLTA ETV4 CRB3 SRGAP2 ECE1 MYO1D STBD1 LEMD1 RNF183 FAM20A OGFRL1 PDE9A SAMD4A DSC2 TIMM29 EMP3 PLSCR3 ASAP2 RAP2A PTPRU FGF2 SDC4 TMEM79 NRIP1 SPATS2L FN1 GRHL3 SYTL1 CTSS ARAP1 SPHK1 UBE2I VGLL1 LIPH ICAM5 MSMO1 MIF4GD PABPC1 ITGB8 SPECC1 IGF2BP2 TMPRSS6 VAT1 SPINT1 RIPK2 ALOX5 S100A16 LPAR5 PLCD1 SLC17A5 EBI3 EDEM1 TNFRSF10B MAPKAPK3 KLF8 KLK10 SULT2B1 ANXA11 PSMB8 PLS3 LENG9 KCP STRA6 UBQLN4 SCARA3 MCUB UPP1 ALDH3B1 BEAN1 SYN1 ACVR1 NRCAM LSR ARPC2 RAD23B SHROOM4 NTAN1 PKP2 RUNX1 PDE5A CLIC1 CTSH MTMR11 PLCD3 INSL3 SH3GL1 NGEF RAB27A ATIC SCEL CBX3 FAXC TNFRSF1A CD276 ADCY7 AMOT PSD3 STK38 IFNAR2 TGIF1 EPHA4 MVP TNFRSF1B ZFP36L1 GLS2 ETNK2 PTPRE ANKLE2 RARG BAG3 CD151 TFAP2C TNFRSF10A UNC5CL ACOT9 EEF1B2 ARHGAP23 PHF19 PSTPIP2 FSTL3 MXRA8 TM4SF1 MMP16 CSGALNACT2 IL1RAP PAFAH1B3 ITGA2 EMILIN2 DOK7 EHBP1L1 PRSS23 BBC3 BATF3 CLU ATP6V1B2 SCRN1 PARP4 CLEC2B EPHA2 NFE2L3 INPP4A IRAK2 CCT8 TBC1D2 MUC1 TNFRSF21 KLF16 CORO2A CSTB GGCT RASGEF1B TMPRSS4 ZYX JPH1 CD55 BCAS4 PHLDA2 ST14 KRT15 ST6GALNAC5 C1orf116 MFSD2B S100A11 NIBAN2 DDX52 DST RASD2 SPOCK2 SH3BP2 R3HDM4 KRT19 MAPK13 FLNA GOLGA7B HRH1 DOCK9 INAVA PLXDC2 CTSC IL36RN AHR LAMA1 B4GALT5 TGM2 OCIAD2 SH3BP1 SP110 EPS8 FLII ABRACL ADAMTSL5 KANK2 PLXNB2 DUSP5 FRMD5 IRF5 TIMP1 ARF6 PLIN2 EHD2 GPR161 FAM178B CTSD CFH GPR153 TMC6 BNC1 PROSER2 NECTIN4 PAM TAF1D STRADB CYP2S1 ANXA3 TRIM14 TTC39B MAP4 IL1RN HPSE BAIAP3 TACSTD2 YWHAH NPC2 PRICKLE1 SYTL5 SLC35F2 ARSJ CACNG4 CD59 FAM43A EPHA10 PLP2 MYL12A PI4K2A SIPA1L2 EPPK1 SFXN3 PERM1 TRIM47 CTXN1 DUSP6 SDC3 GALE CKLF CMTM8 PLEKHA4 MST1R SERPINA1 TRIM59 SPTBN2 MAP3K5 HMGA1 FOXQ1 BBLN DTX4 SMIM3 VWA5A UBE2E2 TOMM34 GALNT7 DLGAP4 CAVIN1 EMP2 ITPRIPL2 NAB2 TMC8 PLAAT3 AMIGO2 SH2D4A PC LYN TMEM41A TAX1BP3 ITGA3 TPD52L1 POU2F3 NPTXR GDF15 IDS CHEK2 TUSC3 SYT12 EPHX3 KCTD17 ANXA2 WTIP SGMS1 TMEM43 MSN FAM111B

Column: jcav11p6122s11.xlsx-Pearson_CC-user_list6
Caption: Supplementary table 10  Click here for additional data file
Genes (410): CDC42EP3 ALOX5AP SPTBN2 MAP3K5 P2RY6 CLDN10 BMAL2 WDR55 PARP14 PHLDA3 HLA-C NFKB2 MNDA BCL2L1 ADCY7 SH3BP2 ZNF217 MBOAT1 HLA-DMA SFXN3 STAT1 NXN DSC2 PDLIM4 CYP2S1 CDCA4 TMC6 KNTC1 CNN3 FCHO1 PCDHAC2 TEP1 ELF3 SP110 CARD11 PMAIP1 CHEK2 TMPRSS4 CDH6 TMEM98 NFKBIE UPP1 SCEL EBI3 IGSF3 B2M STBD1 TAF1D PTPRE SP100 RARG PTPRU MCM5 TAX1BP3 LRG1 HACD1 DHDH CDC42EP5 TIMP1 IL23A BCAS4 LDLR SULT2B1 CFB ACOT9 TOP6BL CLDN1 MACC1 C15orf62 MST1R GLMP TMPRSS6 HPGDS SH3BGRL3 GPR84 NPC1 NEK6 SPHK1 FANCD2 LAD1 SERPINB1 THOC5 FIRRM ENDOD1 CC2D1B MXRA8 COL8A2 DDB2 MAP4 CEP170B TNFAIP2 MAP2 CXCL17 GBP2 CDCP1 IRF5 IFIT5 PTPRF RELB MGAT3 CD276 ERI1 TCIRG1 PLCD3 FRMD5 THEMIS2 ETV7 NABP1 ZFYVE19 CA4 DTX4 MBOAT2 RNF144A TRIM22 KCNS3 TTL CMTM3 VWA5A PDE9A MUC20 OCIAD2 STAM MTMR11 POLD1 MYO1D NGEF CD300LF GGCT VASN S100A10 SPINT1 ALOX15B UBE2I CTSS CTSC PTPRO FAS EHD2 PLEKHN1 PDE5A LAMB3 NOD2 TMEM79 DVL1 SYNGR3 DCSTAMP GALE BEND6 EVA1A ASAP2 TACSTD2 LCMT1 POU2F3 CATSPER1 JPT1 BASP1 STAC RIPK2 PROS1 HCN4 BID GTF2IRD1 ANXA1 BTG3 ALOX5 IL1RN HLA-A PERP GABRB2 ABTB2 S100A11 SLC25A37 KCNN4 CLEC2B TAGLN2 RUNX1 PLEKHF1 FN1 SH2D3A BHLHE40 HSD3B7 ITGB2 HNMT MDFIC UBE2L6 C19orf33 ITGB8 PPP1R13L B3GNT3 ZNF581 MYH14 SOX4 B4GALT5 EPHB3 BBC3 FAXC TAP1 GRHL3 DONSON ETHE1 PLXNA3 LYN PROSER2 CBX3 CLEC2D BATF3 CDC42EP1 SDC4 SPATS2L STK17B ATIC RTKN FAM20A ERBB3 LYST EHBP1 HAPLN3 SCNN1A IFNAR2 ST8SIA4 TGIF1 KCNQ3 AMOT FANCI PLRG1 MEX3D IGSF6 RSPO4 DTX3L FLII ANXA2 QSOX1 TGM2 SNX8 SPECC1 UNC5CL SOWAHB PALM WTIP FAM20C ANG ST14 IFI16 CSF2 CCNA1 OPTN TMEM184A PHLDB2 PLAUR LY6E CDC42BPG LIPH HROB MGAT4B ZMYND15 ALDH3B1 ARHGAP44 CD74 CACNG4 MUC1 GBP3 DST LDHA C2CD4A EPHA10 TMEM43 FAM89B IGSF9 NPTXR TNFRSF10A ANXA3 MYD88 IL1RAP CREB5 NAMPT CCSAP DPP4 PRSS22 MICAL2 COXFA4L3 GLS2 SEL1L3 OSMR CFH FSTL3 MAPKAPK3 TMEM92 NOX4 MPZL2 SLC27A6 FIGNL1 RIN1 OSCAR TMCC3 PI4K2A ITGA2 CTSA HLA-B INSL3 JAK3 NBL1 CLEC5A AXL IL36RN UBQLN4 CD58 PPL LGALS3 RASGEF1B MED15 FAM111B S100A16 RAB32 TMEM117 FLNA PKM CHAF1B RNF213 CLDN4 PLCD1 CXCL16 CKLF CCM2 PABPC1 IDS CSF1 CIITA HPSE IFIT2 CFI RCC1 IQGAP1 LLGL1 TEC SERPINA1 S100A6 TTC39B APOL2 AHR SYN1 ARSJ ELF4 PERM1 MYO1G NFE2L3 APOL1 STK38 SLC35F2 RAP2B TMSB10 DRAM1 BAG3 OSGIN2 TMEM237 SERPINB8 FOXQ1 KRT80 KCTD17 ARAP1 MCUB EPHA4 ABR ADGRF1 KRT19 EHF ITGAM PSMB8 AVPI1 AHNAK2 IL4R FBXO6 CSGALNACT2 RCC2 MVP TMEM41A HLA-DRA SH3BP1 IL18 ARF6 GLS SLC34A2 GRB7 PARP9 NCF2 EHBP1L1 PSTPIP2 NECTIN4 MET ST6GALNAC5 ICAM1 TRIM47 BUB1 PLP2 FADS3 IQGAP3 ITGA3 PDZK1IP1 TUBB3 SCARA3 YBX3 BEAN1 ACOT7 TBC1D2 HMGA1 C1orf116 LSR ADAMTS14 ANKLE2 TFAP2C CLEC4A

Column: jcav11p6122s11.xlsx-overlap_to_6_genes-Table_S10_Pearson_CC_of_277_negative_correlation_genes_overlap_to_6_genes
Caption: Supplementary table 10  Click here for additional data file
Genes (267): PTPRE LIPH NPTXR TMSB10 BASP1 OCIAD2 RAP2B TMPRSS6 DCSTAMP MAP3K5 TMEM79 SH3BP2 ELF4 ZNF217 ST8SIA4 RIN1 STAC AHNAK2 LYN B4GALT5 PCDHAC2 GRB7 MACC1 ABR TMEM43 CLEC2B ANXA2 BATF3 IRF5 NFE2L3 PTPRU RUNX1 NXN ADCY7 SH3BP1 SFXN3 EVA1A JPT1 CDC42EP5 IL4R MUC1 ANXA1 AMOT PRSS22 PLCD3 S100A10 CXCL16 NFKBIE GLS2 UPP1 LY6E FCHO1 SEL1L3 UBE2I TMEM98 CYP2S1 GBP2 OPTN ICAM1 CDCP1 BTG3 TUBB3 HPSE FAS QSOX1 RNF144A VASN ELF3 EBI3 FAM89B CNN3 AHR PDE9A PKM CHEK2 LAMB3 KCTD17 CTSC PPL EHBP1L1 DPP4 BCL2L1 C1orf116 FAXC FRMD5 APOL1 IL23A MAPKAPK3 GGCT DST MGAT3 SYN1 CCM2 IL1RAP ENDOD1 CREB5 S100A6 TRIM47 GRHL3 HPGDS ST6GALNAC5 PI4K2A PTPRF SPINT1 SOX4 PERM1 HCN4 KRT80 TMPRSS4 PDE5A RARG SDC4 DHDH P2RY6 IDS PARP9 PHLDB2 GALE DSC2 PARP14 DVL1 EHD2 PLAUR EPHA10 ERBB3 TFAP2C JAK3 BID PROS1 S100A16 ITGA2 CATSPER1 FAM20A CLDN1 PHLDA3 MET TAX1BP3 TBC1D2 CD58 MICAL2 S100A11 RELB STBD1 NECTIN4 MGAT4B CKLF RCC2 SLC27A6 COL8A2 TACSTD2 BEAN1 RSPO4 THEMIS2 NBL1 CDC42BPG SLC34A2 FLII CDC42EP3 IFIT5 ALOX5 SP110 SH2D3A TMEM117 PROSER2 KCNN4 WTIP HROB CLDN10 SPATS2L TMEM92 RIPK2 HACD1 LRG1 PERP BHLHE40 CDC42EP1 FN1 SNX8 FADS3 BCAS4 MST1R FAM20C PDLIM4 MAP2 LAD1 TAF1D SPECC1 TAGLN2 TMC6 LLGL1 TGM2 IFNAR2 ITGA3 BBC3 ST14 VWA5A PSTPIP2 CTSA B3GNT3 ZNF581 KRT19 MAP4 SH3BGRL3 PSMB8 FSTL3 MPZL2 TMEM41A SPTBN2 ZFYVE19 DDB2 LSR LYST ALDH3B1 NOX4 THOC5 SERPINA1 TMEM184A MVP GABRB2 PALM ABTB2 TIMP1 KCNQ3 FLNA LCMT1 DRAM1 RASGEF1B SLC35F2 TNFRSF10A CFI ACOT7 MBOAT2 ITGB8 CMTM3 OSMR SPHK1 PLP2 MTMR11 RAB32 CD276 C19orf33 CCNA1 HMGA1 TOP6BL CEP170B INSL3 LGALS3 GBP3 FOXQ1 PLEKHN1 NGEF ALOX15B UNC5CL ARAP1 ETHE1 ATIC CLDN4 YBX3 IGSF9 DTX4 MCUB MXRA8 POU2F3 EPHB3 RTKN ANG NPC1

Column: jcav11p6122s7.xlsx-T_6_vs_N_6-Unnamed_3
Caption: Supplementary table 6  Click here for additional data file
Genes (37): KRT14 TIGAR DPP4 LMNA IRAG2 CA1 KRT2 FAP AHSP THADA HBA1 COX6C BDNF LGALS3 THBS2 ZNF648 FLG HBD SORBS2 SFRP4 HBB KRT5 KRT1 LAMP2 VCAN GALE TGFBI KRT10 KRT9 S100A11 NNMT DCD SMARCA4 ATP6V1G2 HRNR MIPOL1 SNCA

Column: jcav11p6122s7.xlsx-Common_genes_in_situ_invasio-Unnamed_2
Caption: Supplementary table 6  Click here for additional data file
Genes (8): THADA COX6C HBA1 BDNF SORBS2 HBD CA1 TGFBI
